Source: Rummagene, which extracts columns of genes from supplementary tables. Genes are given as human symbols even where the study used another organism, and not in the table's order.

Genes (12): CD274, CD47, CD80, FAM3C, FGL1, HAVCR2, LAG3, LGALS9, NECTIN2, PDCD1, SIRPG, TIGIT
Column: DataSheet1.pdf-0-Unnamed_0

Paper: PMC11518759
